Paper: PMC12239491
Gene lists read by software from the paper's tables and supplementary files (Rummagene). Names were converted to human gene symbols, whatever the organism studied; row order is not kept.

Column: 40001_2025_2807_MOESM1_ESM.docx-5-Gene_name
Genes (17): HSP90AA1, CXCL8, RNASEL, LZTS1, SNAI1, EGR1, LRP1B, TNFSF9, TNFRSF10C, IL1RN, CSF1R, CCL5, GFAP, HSPB1, MMP14, TNFRSF19, CD40

Column: 40001_2025_2807_MOESM1_ESM.docx-5-Gene_name_1
Genes (19): TNFRSF9, TNC, ERCC1, TNFSF4, CCND2, CTSK, HSPA1A, S100A2, FGF1, GDF15, HMOX1, MB, DDIT3, ABCA1, ALPP, SQSTM1, ITGB3, MUC5AC, NR4A3
